Source: Rummagene, which extracts columns of genes from supplementary tables. Genes are given as human symbols even where the study used another organism, and not in the table's order.

Genes (9): ACTB, CDK2, GPX1, H2AZ1, H3-3A, H3-3B, NFE2L2, PPARGC1A, RPS6KB1
Column: 41598_2021_91158_MOESM1_ESM.docx-3-Gene_symbol
Caption: 34.9 ± 0.4% and Nob25 (31.8 ± 1.7 and 34.6 ± 1.2%) (Supplementary Table **S1**)  Supplementary Information

Paper: PMC8175487
